Gene lists read by software from the paper's tables and supplementary files (Rummagene). Names were converted to human gene symbols, whatever the organism studied; row order is not kept.

Genes (16): GABRA1, GABRA3, GABRA4, GABRB1, GABRB2, GABRB3, GABRD, GABRG1, GABRG2, GABRG3, GABRR1, GABRR2, KCNH2, PTGS1, SCN5A, SLC6A4
Column: fgene-10-00459.nxml--Target_name
Caption: Ziprasidone. The top-ranked five candidate targets for each drug were collected and listed in **Table 2**  Top-ranked five candidates of five drugsGABRA1SLC6A4KCNH2PTGS1SCN5AGABRG3GABRR2GABRR1GABRG2GABRB2GABRA4GABRB3GABRA3GABRDGABRG1GABRB1

Paper: PMC6555260
